Paper: PMC10894237 (part 20 of 23)
Gene lists read by software from the paper's tables and supplementary files (Rummagene). Names were converted to human gene symbols, whatever the organism studied; row order is not kept.

Column: 41467_2024_45902_MOESM10_ESM.xlsx-Tab3_GSEA_GMT_Gene_Set-Unnamed_580
Genes (21): ZC3HC1, RFC3, HNRNPC, TGM2, ZNF207, FARSB, ANKRA2, RP2, KLHL13, GRHL1, RPS11, PRB4, PRR3, TOP2A, YIF1A, BCL2L13, ZFHX4, OR4C11, PWP1, SRSF7, DUOXA1

Column: 41467_2024_45902_MOESM10_ESM.xlsx-Tab3_GSEA_GMT_Gene_Set-Unnamed_581
Genes (23): AP1B1, OASL, KLHL23, HNRNPF, SS18L2, NOC2L, DLX1, PGAP2, AGTR2, GCNT2, NRG1, COMMD3, FASTKD5, RNF157, RPL22, FCGRT, THBD, CALCA, PSMG3, INPP5F, OR4C3, QRSL1, PRDM13

Column: 41467_2024_45902_MOESM10_ESM.xlsx-Tab3_GSEA_GMT_Gene_Set-Unnamed_582
Genes (23): APEX1, FAU, AOC2, TGFB1I1, NR1H2, CLDN11, PARD3, OR4D1, QSER1, BIRC7, KMO, HNRNPH1, POU4F1, THBS1, SACK1F, MAP2, UBE2G1, RPL27A, PRDM14, SSU72, KRTAP19-5, RPL27, MLLT3

Column: 41467_2024_45902_MOESM10_ESM.xlsx-Tab3_GSEA_GMT_Gene_Set-Unnamed_583
Genes (23): SEMA3C, SET, ZNF410, HNRNPK, KDM5B, RPRD1A, OR4D10, KCNJ6, NDUFA3, C3orf52, KNTC1, HDAC2, BARHL2, FANCI, SUPT5H, PRDM7, TMEM163, MYLIP, SSTR1, THSD4, FBL, PGRMC2, RABEPK

Column: 41467_2024_45902_MOESM10_ESM.xlsx-Tab3_GSEA_GMT_Gene_Set-Unnamed_584
Genes (23): KPNA1, TIFA, OR4D11, HNRNPL, MRPL39, PHLDB3, FBLIM1, KCNK2, GTPBP4, PRDM9, RABGGTB, KDM8, HORMAD1, PML, LENG8, SUPT6H, RPS14, MFAP1, OLIG1, RRP15, PTBP1, LMO1, CNNM1

Column: 41467_2024_45902_MOESM10_ESM.xlsx-Tab3_GSEA_GMT_Gene_Set-Unnamed_585
Genes (22): TLCD1, FBXO5, MOB1A, PIGC, MEAK7, PDE8A, NUP98, HNRNPM, KCNK13, SUPV3L1, RAD51C, TONSL, RRAD, RNF150, TNNI3, MTF2, PDCD7, OCA2, KPNA2, ABHD10, OR4D9, PRG3

Column: 41467_2024_45902_MOESM10_ESM.xlsx-Tab3_GSEA_GMT_Gene_Set-Unnamed_586
Genes (22): RAD54B, PRLH, TLE4, GHR, CEP19, BRINP3, GSE1, KPNB1, GSX1, RRAGA, ZNF8, HIF3A, HNRNPU, FCF1, EPRS1, ERMARD, CCNC, OR4K17, ZDHHC18, MAP2K6, ATR, SYMPK

Column: 41467_2024_45902_MOESM10_ESM.xlsx-Tab3_GSEA_GMT_Gene_Set-Unnamed_587
Genes (21): KRR1, RRAGC, FDPS, PRLHR, PLCG2, RB1, SYS1, CHEK2, ANLN, SLC37A4, CDCA8, USP44, OR51B6, CTSD, CACNA1E, TMEM119, DVL1, CCPG1, TMEM18, HSCB, FAM43B

Column: 41467_2024_45902_MOESM10_ESM.xlsx-Tab3_GSEA_GMT_Gene_Set-Unnamed_588
Genes (23): HVCN1, KIAA1586, TAF1B, MYO1E, KIFC1, OR51D1, RPLP1, TYK2, GZMB, ZFP37, DNMT1, PROP1, HSD17B10, TMEM158, ANKRD11, SFRP2, RBBP7, LAMB3, RTF1, FDXR, GUCY1A1, PXDN, CDK14

Column: 41467_2024_45902_MOESM10_ESM.xlsx-Tab3_GSEA_GMT_Gene_Set-Unnamed_589
Genes (24): FGF5, EIPR1, TAF6, LARP1B, FEM1A, OR51F2, ZBTB16, TRIP13, MTREX, ROBO4, COL13A1, RWDD4, RC3H1, AGAP3, TMEM200A, RPS12, SDC2, ZFYVE28, ATAD2, HSD17B12, CASP2, PRSS33, PRICKLE3, SPDL1

Column: 41467_2024_45902_MOESM10_ESM.xlsx-Tab3_GSEA_GMT_Gene_Set-Unnamed_590
Genes (23): HIVEP3, FEN1, LTA4H, LARP4, KIRREL3, RCC1, TMEM200B, RPS7, S100A16, RPS6KA2, JUN, TM6SF1, POU3F4, CASP6, NKTR, GXYLT1, COL1A1, OR51T1, TANGO6, ETFA, PRSS37, CLINT1, HSPA14

Column: 41467_2024_45902_MOESM10_ESM.xlsx-Tab3_GSEA_GMT_Gene_Set-Unnamed_591
Genes (24): PRDM12, RNF144A, FSAF1, PRSS38, TMEM129, TMSB10, FAT1, CEP43, OR51V1, AP2A1, RCL1, ZDHHC19, MFHAS1, TUFM, TARS1, KY, RBPJ, FBLN1, RRAGD, HSPA5, S100A3, USP16, LARS1, PITX1

Column: 41467_2024_45902_MOESM10_ESM.xlsx-Tab3_GSEA_GMT_Gene_Set-Unnamed_592
Genes (24): COL6A2, TRIM38, PTGFR, ADAM8, MED6, DMRT2, TNFAIP2, UCN, LMAN1, LBH, KIF22, HSPA8, KCTD9, OR52A1, FSCN1, ERCC1, ID2, FIP1L1, S100A4, TP53I3, RSAD1, PRSS55, TBCD, REXO2

Column: 41467_2024_45902_MOESM10_ESM.xlsx-Tab3_GSEA_GMT_Gene_Set-Unnamed_593
Genes (24): MRPL3, RAB33A, S100A6, DGKD, HSPA9, TNFRSF10A, RFC3, WNT3A, FYN, SET, RIMKLB, USP6, WDR6, ASAP2, PRSS58, MAB21L1, CHD3, LDB2, FNBP4, RTN4R, SRP9, TBL3, KRT34, OR52A5

Column: 41467_2024_45902_MOESM10_ESM.xlsx-Tab3_GSEA_GMT_Gene_Set-Unnamed_594
Genes (23): TNFRSF11B, GLRX, FHOD1, OR52B2, HSPD1, PPP2R5E, ARHGEF4, SAMD9, ITPKB, NXT1, RFT1, PHOX2B, FNTA, LEF1, ZACN, PSKH2, KLF11, PATJ, MX2, TCP1, RXRG, C5, CSF1R

Column: 41467_2024_45902_MOESM10_ESM.xlsx-Tab3_GSEA_GMT_Gene_Set-Unnamed_595
Genes (23): LPIN1, ACTG1, IRAK1, TNFRSF9, LEMD2, SC5D, CLDN14, DRAM2, CA6, TELO2, RFWD3, CDH7, S100B, ADH1A, HSPE1, FNTB, PTF1A, OR52B6, SDF4, RDM1, CDK20, HRK, PENK

Column: 41467_2024_45902_MOESM10_ESM.xlsx-Tab3_GSEA_GMT_Gene_Set-Unnamed_596
Genes (23): FBN2, HTATSF1, RABEP1, TFAM, GUCY1A1, FOXD4, ATP2A2, FGF9, KCP, OR52E8, NFIA, LIAS, TRIB2, TRMT10C, APOBEC3A, SCARA3, SAMD5, RAX, TBC1D8B, ST3GAL2, LBR, TNFSF18, SRRT

Column: 41467_2024_45902_MOESM10_ESM.xlsx-Tab3_GSEA_GMT_Gene_Set-Unnamed_597
Genes (23): TFRC, RIF1, MYCN, RAX2, CELF2, CSPG4, LIG1, DRD5, TNIP1, SERPINF1, ATOH8, HUS1, OR52I2, SASH1, PALS1, SCD, RPL13, NR4A2, AUP1, FOXD4L6, NR4A3, CIT, CNBP

Column: 41467_2024_45902_MOESM10_ESM.xlsx-Tab3_GSEA_GMT_Gene_Set-Unnamed_598
Genes (23): SBK1, FOXL2, LIN52, ZNF367, THOC2, RIOK1, RAD51, KIF20A, OR52K2, IMMT, RBM46, CYRIA, GNA14, MAP4K4, CSKMT, PPP1R3F, BMI1, IARS1, CYP26A1, ACKR1, SCRN1, TOR1B, ELMOD1

Column: 41467_2024_45902_MOESM10_ESM.xlsx-Tab3_GSEA_GMT_Gene_Set-Unnamed_599
Genes (23): WARS1, UBE2B, KPNB1, WDR35, FRG2, CHPF, OR52L1, TRIM67, LIN9, RPA3, CDH11, IDI1, SDCBP, TOR4A, SCAMP5, SORCS3, THOC3, VIM, GMCL1, RIOK2, CYP26C1, RBMXL2, TPCN1

Column: 41467_2024_45902_MOESM10_ESM.xlsx-Tab3_GSEA_GMT_Gene_Set-Unnamed_600
Genes (22): GJB2, SCARB1, THOC5, RIPK2, IGBP1, KLHL29, RBP3, PPP4R2, TIMM8B, SCLY, LARP4, MAP1B, PIAS2, MRM2, LMNB1, SEH1L, HOXB1, TOX2, TROAP, OR52M1, LAMP5, PRRG1

Column: 41467_2024_45902_MOESM10_ESM.xlsx-Tab3_GSEA_GMT_Gene_Set-Unnamed_601
Genes (22): FTSJ3, ATAD2B, IK, TICRR, TRA2A, RUFY1, SELENOS, RNASEH1, SCD, KRTDAP, RBPJL, LMO4, NPTX1, PSD3, ADRA1A, NHP2, AGPAT5, CHMP1A, OR52R1, HOXD12, HOXC5, TPM1

Column: 41467_2024_45902_MOESM10_ESM.xlsx-Tab3_GSEA_GMT_Gene_Set-Unnamed_602
Genes (21): CHUK, SEMA3B, RNF126, SCIN, SUSD5, FLRT2, TIMM10, TPM2, HOXB2, FXN, DNAJC27, MYO5B, KIAA1217, RNF141, RBX1, ACTR3C, OR52W1, PNPLA2, ELP1, RD3, TUBG1

Column: 41467_2024_45902_MOESM10_ESM.xlsx-Tab3_GSEA_GMT_Gene_Set-Unnamed_603
Genes (21): SENP7, ILF2, OR56A1, RNF138, SFRP1, TIMM13, SPOCK3, ZDHHC9, SBF2, PRKCA, MRPS2, RDH8, TPM4, SCML4, ACAP3, NBN, SLC27A2, GABPA, UCP3, SLC5A6, MAGOH

Column: 41467_2024_45902_MOESM10_ESM.xlsx-Tab3_GSEA_GMT_Gene_Set-Unnamed_604
Genes (20): ETNK1, SETBP1, GALR2, ERBB4, TIMM23, TRABD2A, ILF3, YPEL5, ADAMTS1, OR56A4, EIF2S2, HAGH, GAK, FAM43B, MCM8, LNPEP, SCUBE2, OBI1, REG3A, TUFT1

Column: 41467_2024_45902_MOESM10_ESM.xlsx-Tab3_GSEA_GMT_Gene_Set-Unnamed_605
Genes (21): ADCY6, GATA4, ZMAT3, RPP30, CDKN2C, KDM4D, AP1S2, OR56B1, KIF14, SF3B3, TIMM44, TRAM2, RESP18, IMMT, HOGA1, GALP, SDC3, CRHR1, STX4, HNRNPK, TSLIG3A

Column: 41467_2024_45902_MOESM10_ESM.xlsx-Tab3_GSEA_GMT_Gene_Set-Unnamed_606
Genes (21): RAB32, SDCBP, TMEM258, HSPD1, SF3B5, ASF1B, AJUBA, HPCAL4, IMP4, PLCE1, YWHAQ, CRELD2, ATL2, PLEKHA7, RPP40, RETNLB, GAPDH, CACNB3, TRHDE, RGS20, OR5AU1

Column: 41467_2024_45902_MOESM10_ESM.xlsx-Tab3_GSEA_GMT_Gene_Set-Unnamed_607
Genes (20): HNRNPLL, KITLG, DEK, RPS19BP1, SFN, MMP28, MRPS18B, OAS2, NHERF1, ACTB, TNPO3, IMPDH2, EPHB1, KLF6, RFPL3, GAR1, MAPK4, CHODL, OR5C1, SEC11C

Column: 41467_2024_45902_MOESM10_ESM.xlsx-Tab3_GSEA_GMT_Gene_Set-Unnamed_608
Genes (19): TOMM22, ATP8B1, RLF, INCENP, IDH3G, OXA1L, SFXN3, RFPL4B, CCNE1, SEMA6A, RRM2, RNF175, PHLDB2, EID2B, OR5I1, TRIM21, LRATD1, SF3A2, GALM

Column: 41467_2024_45902_MOESM10_ESM.xlsx-Tab3_GSEA_GMT_Gene_Set-Unnamed_609
Genes (21): RFX6, RASGRP3, ENTREP3, CFAP20, DPY19L2, CFL1, OR5M1, AATF, TOMM40, PKDCC, ZW10, CDH13, SH2D5, ADCY6, RRP15, INO80, CYP1B1, PHF8, GBF1, TRIM22, SEMA6D

Column: 41467_2024_45902_MOESM10_ESM.xlsx-Tab3_GSEA_GMT_Gene_Set-Unnamed_610
Genes (20): DBT, HNRNPF, SRBD1, PBXIP1, RRP1B, TBCEL, SERINC5, TONSL, SH3TC2, RHO, OR5M10, INO80C, CREB3L4, TRIM58, FOXO1, HIF1A, EPHA5, LYPD1, PIAS4, GCN1

Column: 41467_2024_45902_MOESM10_ESM.xlsx-Tab3_GSEA_GMT_Gene_Set-Unnamed_611
Genes (21): HOXB6, SIN3B, TRIM59, DMRT2, EXTL3, SESN3, OR5P2, BAIAP2, PHF14, SMC4, KATNA1, VWA1, MNT, TOP1, INSIG1, PPP4R3B, RNASE10, PGBD3, RRP9, HROB, GEMIN4

Column: 41467_2024_45902_MOESM10_ESM.xlsx-Tab3_GSEA_GMT_Gene_Set-Unnamed_612
Genes (22): CEP43, RNASE11, CANT1, MICB, SETDB2, BORCS5, TOP2A, RUVBL1, SIRT5, GEMIN5, OR5P3, GADD45GIP1, STAT2, INTS12, TRIML2, FANCL, KRCC1, DLX2, RNF149, CHAF1A, UTP20, HOXB13

Column: 41467_2024_45902_MOESM10_ESM.xlsx-Tab3_GSEA_GMT_Gene_Set-Unnamed_613
Genes (22): S100A2, GEMIN6, CCDC167, SKA2, SHMT2, CDCA3, TAB3, ARC, SPRED2, RNASE12, EIF4E, PGF, LONRF1, SFTPC, INTS2, OR8U3, TPT1, COCH, TRPC4, KCNV1, LPL, HLA-C

Column: 41467_2024_45902_MOESM10_ESM.xlsx-Tab3_GSEA_GMT_Gene_Set-Unnamed_614
Genes (22): ETV4, MYB, SFXN4, HAUS5, CXCL14, UBE2N, ADAM28, RNASE13, EVC2, TPX2, FBXO7, MEIS1, ARL6IP1, OR5T1, INTS3, JMJD8, S1PR4, SLC6A2, LOXHD1, GEMIN7, SKP1, TSLP

Column: 41467_2024_45902_MOESM10_ESM.xlsx-Tab3_GSEA_GMT_Gene_Set-Unnamed_615
Genes (22): LGALS3, SLC38A10, SLC12A4, KDM4C, CACNA1E, APLF, TTC7B, RNASE8, PAX7, INTS4, SAC3D1, LPAR1, OR5T2, TRAPPC1, SAAL1, SGCA, INPP5K, PRPF31, PARPBP, TSPYL5, GFER, SRP72

Column: 41467_2024_45902_MOESM10_ESM.xlsx-Tab3_GSEA_GMT_Gene_Set-Unnamed_616
Genes (21): GFM1, LRFN5, INTS5, CACNA1E, SLC43A3, DKK2, PRMT1, CGB7, SGCD, SAMD4A, ARPC2, OR5T3, RNASE9, KLF9, TRAPPC3, SLC22A15, GLI2, TRIP6, CXCL8, ANTXR1, ATOSA

Column: 41467_2024_45902_MOESM10_ESM.xlsx-Tab3_GSEA_GMT_Gene_Set-Unnamed_617
Genes (21): LRP8, OR5V1, ZPR1, PIH1D1, EXOC6B, PRAP1, SMARCD1, RSPO2, ST3GAL6, SAP30, GGPS1, SGK1, INTS7, NAA20, TRIAP1, RND2, SLC67A1, TMEM35A, HOXD4, OGG1, PAX8

Column: 41467_2024_45902_MOESM10_ESM.xlsx-Tab3_GSEA_GMT_Gene_Set-Unnamed_618
Genes (22): RXRG, NDE1, IPO11, SSX2IP, GGTLC2, EIF3H, CASP10, POU4F1, ZC3H13, SGSM3, UAP1, TRMT112, PDX1, SLC25A29, LRRC4C, OR5W2, GCFC2, RNF113B, FCHO2, BARHL1, SBNO1, MLF2

Column: 41467_2024_45902_MOESM10_ESM.xlsx-Tab3_GSEA_GMT_Gene_Set-Unnamed_619
Genes (22): FOXN3, SYT6, GINS1, KDM3A, SLC25A37, THBD, GLB1L2, LRRCC1, NFIC, RNF17, TUSC2, SCARB1, CFHR3, TAF4, IPO7, TRMT5, SH3TC1, EID1, OR6A2, NXPH4, MLLT6, UBE2E3

Column: 41467_2024_45902_MOESM10_ESM.xlsx-Tab3_GSEA_GMT_Gene_Set-Unnamed_620
Genes (21): LSM10, SAMD9L, OR6K6, SHC2, TRNAU1AP, TBX2, PYY, SLC27A1, BMP3, TRAP1, CCT8, GINS2, RP1, KLHL42, HES6, DUSP4, SCFD2, CLIP1, PQBP1, IPO9, UCHL1

Column: 41467_2024_45902_MOESM10_ESM.xlsx-Tab3_GSEA_GMT_Gene_Set-Unnamed_621
Genes (22): ADAMTSL3, LSM4, RP1L1, DYNLL1, POU3F4, SHC4, OR6S1, EDC4, SCG2, GINS3, C11orf96, STMN1, IPPK, TBK1, USP9Y, TRRAP, SLC30A1, VSX1, SYTL3, MRPS5, BCL2, CCND1

Column: 41467_2024_45902_MOESM10_ESM.xlsx-Tab3_GSEA_GMT_Gene_Set-Unnamed_622
Genes (21): TRIM9, OR6V1, KIZ, ISCA1, TSC22D1, CYTH2, SOD1, UTY, SHE, HECTD4, PDE4DIP, CD47, AZI2, RPE65, CNNM4, SCGB1D1, GINS4, PEX12, TSR1, SLC31A1, LUC7L

Column: 41467_2024_45902_MOESM10_ESM.xlsx-Tab3_GSEA_GMT_Gene_Set-Unnamed_623
Genes (22): TTC1, GJA3, OR7A17, TIMM10, SEMA4C, RPTN, SCP2, VASN, PRKRA, BSPRY, LYPD1, GNG11, ISCU, VIPR2, FOXK1, ACADVL, DENND11, GLIPR2, BHLHE41, SIRPA, SCO1, SLC35F3

Column: 41467_2024_45902_MOESM10_ESM.xlsx-Tab3_GSEA_GMT_Gene_Set-Unnamed_624
Genes (22): MAD2L1, GLE1, GCNT3, TTC27, NOTCH2, SLAIN1, UXS1, REEP1, MGAT2, SDC1, MPHOSPH10, POU4F3, OR7C2, VASP, FBXO11, MAN2B1, LAT, SLC39A13, ISG20L2, RTP1, PCBD1, ADGRG6

Column: 41467_2024_45902_MOESM10_ESM.xlsx-Tab3_GSEA_GMT_Gene_Set-Unnamed_625
Genes (22): PNN, TTI1, VCAM1, OR7D4, RAB5IF, ICAM5, SLC12A7, ISY1, SLC5A6, ISCA2, SEPTIN10, GPRC5C, HOXC13, COL27A1, GLMN, ADAMTS5, PDGFA, CGREF1, MAFB, CDC123, RTP2, SDC3

Column: 41467_2024_45902_MOESM10_ESM.xlsx-Tab3_GSEA_GMT_Gene_Set-Unnamed_626
Genes (21): SDF2L1, MCM7, ADAMTS9, WNT7A, MAGOH, RXFP2, ATP6V1H, CFLAR, VCAN, SLC16A10, NEIL3, SLC6A6, TTL, TTI2, SNAPC5, CA3, GLRX3, IWS1, GPR83, EXOSC2, OR7G2

Column: 41467_2024_45902_MOESM10_ESM.xlsx-Tab3_GSEA_GMT_Gene_Set-Unnamed_627
Genes (22): GLRX5, FOXD4L3, BATF2, CPLANE1, SUSD4, PCCB, SLC7A6, PTPN4, SLC16A6, PEX2, ANKRD65, TUBB, SEH1L, KANSL1, ADISSP, VEGFA, RXFP3, OR8A1, SMARCA5, MAP2K1, PREB, ANKRD18B

Column: 41467_2024_45902_MOESM10_ESM.xlsx-Tab3_GSEA_GMT_Gene_Set-Unnamed_628
Genes (22): TBR1, KMO, MAP2K2, RPS6KA6, NTRK1, VEGFC, HOXC5, TUBG1, TLR3, RB1CC1, TSN, SLC7A7, NOP53, PRMT3, S100A7A, OR8B8, SELENOT, KANSL2, PREB, KCTD2, SLC17A9, TRIM39

Column: 41467_2024_45902_MOESM10_ESM.xlsx-Tab3_GSEA_GMT_Gene_Set-Unnamed_629
Genes (22): SLC18B1, SAMD7, GMPPB, CCDC74B, ADAMTS5, PAX2, SELENOH, SHC1, PLCXD1, SMC4, SLC9A6, TUBGCP2, ENOPH1, COLGALT2, VGLL3, ADM, KANSL3, SERBP1, MAP3K7, JADE1, HCN4, OR8G5

Column: 41467_2024_45902_MOESM10_ESM.xlsx-Tab3_GSEA_GMT_Gene_Set-Unnamed_630
Genes (22): TRIM44, SLX1A, GPR39, TBX3, ROBO1, ZNF503, RMND5A, GMPS, WRAP73, SERPINE2, CNTFR, SLC26A2, SLC19A2, CDC7, OR8U1, SCGB1D1, WNK1, HDAC5, VIPR1, KARS1, MAP7D2, TUBGCP3

Column: 41467_2024_45902_MOESM10_ESM.xlsx-Tab3_GSEA_GMT_Gene_Set-Unnamed_631
Genes (22): MARCHF5, NCKAP5, GNB1L, KAT7, TUBGCP6, ATP5MJ, MAPK6, ADRB1, VEGFA, TLE5, SF3B5, PKNOX2, PACSIN1, CNN2, SLC1A4, GLIPR2, OR9Q2, SCN10A, VIT, SMC1A, IARS2, SETD7

Column: 41467_2024_45902_MOESM10_ESM.xlsx-Tab3_GSEA_GMT_Gene_Set-Unnamed_632
Genes (22): CANX, SFPQ, SCRT2, SLC22A23, HOXD10, MET, INSYN2A, RACK1, LRP1B, MAPKAP1, DLX3, ERAP2, OTOP1, CNRIP1, STX8, TUFM, CCN4, EGLN1, KAT8, SMYD3, CIDEA, NR1I2

Column: 41467_2024_45902_MOESM10_ESM.xlsx-Tab3_GSEA_GMT_Gene_Set-Unnamed_633
Genes (20): HMGB3, PIR, MAPRE1, SDR9C7, UBE2G1, CHKB, KYNU, CEMIP, SRSF7, KCMF1, WNT5A, GNL2, H4C13, SLC23A2, TUT1, DDIT4, NBR1, OTOP3, HSPA4, IL10RA

Column: 41467_2024_45902_MOESM10_ESM.xlsx-Tab3_GSEA_GMT_Gene_Set-Unnamed_634
Genes (21): TRIM67, KDM8, GNL3, CD59, MTCL1, TXN, LHX4, OTOR, GATAD1, SNRPA1, SEC14L3, MASTL, NUP210, SLC24A4, CEP70, USP1, SFXN4, TXNIP, SLC25A33, QTMAN, NDUFV2

Column: 41467_2024_45902_MOESM10_ESM.xlsx-Tab3_GSEA_GMT_Gene_Set-Unnamed_635
Genes (21): SUCLG2, OTP, CAPNS1, GNPNAT1, KDM3A, WNT5B, SLC24A5, SGO2, PRORP, SEMG2, COX16, KCNK10, ZEB2, CYB5B, HSPA6, MAT2A, CCDC170, SNX12, TXNL4A, DCAF7, NR5A1

Column: 41467_2024_45902_MOESM10_ESM.xlsx-Tab3_GSEA_GMT_Gene_Set-Unnamed_636
Genes (21): SLC35G2, MAT2B, UBA2, ICE1, GOLGA6A, SNX29, S100A3, OTUD6A, COMP, HOXD9, SH3GL2, ACVR2A, DNAJC10, U2AF1, SLC25A16, WNT7B, DCTPP1, HOXB2, WASHC4, SRSF3, SEPTIN14

Column: 41467_2024_45902_MOESM10_ESM.xlsx-Tab3_GSEA_GMT_Gene_Set-Unnamed_637
Genes (22): SHMT1, XAF1, HMGCR, MATR3, TNP2, SOAT1, EPC2, OSR1, SERPINA12, MXD4, FHIP2A, GOLGA6L1, FZD4, ULBP2, OTX2, CEP295, RIMKLA, CNNM4, CIP2A, RRP1B, U2AF2, SLC25A23

Column: 41467_2024_45902_MOESM10_ESM.xlsx-Tab3_GSEA_GMT_Gene_Set-Unnamed_638
Genes (22): UBA1, SPANXA1, SEC24A, DBN1, HSF4, PAGE3, HOOK1, DMRT1, KIF11, STAG1, SLC27A3, SIGMAR1, KIF2C, MMADHC, SERPINA9, FITM2, ZBTB47, MAZ, GOLGA6L10, RAI2, ZC3H12A, PDHB

Column: 41467_2024_45902_MOESM10_ESM.xlsx-Tab3_GSEA_GMT_Gene_Set-Unnamed_639
Genes (22): MT1M, IFT54, SERPINB12, KIF14, SLC2A11, COX6B1, VSTM2L, ZFY, ARHGAP12, PANX3, SMAD6, ERN2, UBA52, SIVA1, GOLGA6L6, LRRC71, MBD3L2, NMI, NUP155, SPANXB1, ANOS1, POLE2

Column: 41467_2024_45902_MOESM10_ESM.xlsx-Tab3_GSEA_GMT_Gene_Set-Unnamed_640
Genes (21): SKA3, FLNC, DUSP4, PASD1, GOLGA8K, SPANXD, YAF2, SHCBP1L, FANCG, MBD4, UBE2L3, KIF18A, TNFAIP6, TANK, MIF, COL4A5, ZNF185, SLC35F1, SOD1, DTL, IDS

Column: 41467_2024_45902_MOESM10_ESM.xlsx-Tab3_GSEA_GMT_Gene_Set-Unnamed_641
Genes (22): PDGFRA, ZNF385D, ZNF92, PABPC1, SPARC, NBPF1, RRAGA, TSC22D2, UBE2M, CHST8, DUOX2, MCM10, PAX1, SKP2, MPST, SLC38A8, GOLGA8N, TTK, SI, ODF2, KIF4A, GPD2

Column: 41467_2024_45902_MOESM10_ESM.xlsx-Tab3_GSEA_GMT_Gene_Set-Unnamed_642
Genes (21): AOC3, RIMBP3, TSPAN6, HLA-A, PKP4, KIN, UBE2N, SRSF10, SIGLECL1, LLGL1, GOLGA8R, ZNF415, SLC12A2, CAPRIN1, ZDHHC3, EVC, SPC24, MCM2, PAX4, SLC39A11, TSPAN17

Column: 41467_2024_45902_MOESM10_ESM.xlsx-Tab3_GSEA_GMT_Gene_Set-Unnamed_643
Genes (22): SLC45A2, UBL5, GCM1, NUDC, PCSK1N, GON4L, PAGR1, MCM3, ZNF804A, MARCHF7, NKX6-1, SIX6, POLK, TRPV2, SLC16A1, FOXQ1, PBOV1, INSM2, KPNA4, FZR1, TPP2, SPEG

Column: 41467_2024_45902_MOESM10_ESM.xlsx-Tab3_GSEA_GMT_Gene_Set-Unnamed_644
Genes (22): PTGER3, LRATD1, UACA, RBMS1, MOAP1, SLC10A2, NKX3-1, GOSR2, ZNF622, SPIN1, UBTF, KPNB1, PDCL2, SLC5A4, MCM4, FOXQ1, DACH2, SLC18A2, HS3ST6, ZNF865, CEP112, CDK4

Column: 41467_2024_45902_MOESM10_ESM.xlsx-Tab3_GSEA_GMT_Gene_Set-Unnamed_645
Genes (21): TANK, KRI1, GPAT2, CLCN5, INA, SLC13A1, SPIN2B, SLC6A8, IL4, SLC18A3, DBF4, SLC1A3, MCM5, POLE, CDCA7L, EIF6, ABCA13, GNA13, UPF1, PDE6H, CHAF1A

Column: 41467_2024_45902_MOESM10_ESM.xlsx-Tab3_GSEA_GMT_Gene_Set-Unnamed_646
Genes (20): TRIM49, CDIPT, GPN1, CPS1, SLC17A2, PLIN4, MCM6, SLC1A2, TUBD1, SPIN4, CNIH3, NBPF11, UPF2, KRR1, PDILT, ELAC2, SLC7A4, C7orf57, ESYT2, PAX5

Column: 41467_2024_45902_MOESM10_ESM.xlsx-Tab3_GSEA_GMT_Gene_Set-Unnamed_647
Genes (20): WRAP73, PDX1, MCM7, LAGE3, SLC7A8, MRPL3, FOXE1, RNF26, NEUROG2, SLC17A6, GGA2, SLC20A1, GCA, WDR62, ADAR, GPN2, RBBP5, SPINT2, UQCRC1, BCL2L11

Column: 41467_2024_45902_MOESM10_ESM.xlsx-Tab3_GSEA_GMT_Gene_Set-Unnamed_648
Genes (21): ADAMTS3, FANCE, PDYN, CLSTN2, BCL2, SLC25A10, FGFRL1, WNT6, LAMTOR1, SLC18A3, CSRNP3, TAF2, REEP1, ZFP36L1, MCM8, SMPD2, ERH, LBH, SPOCK2, GPN3, UQCRFS1

Column: 41467_2024_45902_MOESM10_ESM.xlsx-Tab3_GSEA_GMT_Gene_Set-Unnamed_649
Genes (21): SPON2, ALX4, UROD, AP4B1, ANPEP, GPR61, LAMTOR2, SMPDL3A, MDC1, SLC25A20, GALE, ZNF304, NRK, TTC21B, TRIM24, THAP2, H2AX, PGK2, GINS2, FAM81A, SLC22A12

Column: 41467_2024_45902_MOESM10_ESM.xlsx-Tab3_GSEA_GMT_Gene_Set-Unnamed_650
Genes (20): GORASP2, PGLYRP2, PCED1A, GLUL, MOB1B, ME1, FOXG1, RPS27A, BAG3, LAMTOR5, SLC22A13, ARHGAP20, GPS1, SLC25A32, CPA5, TMEM97, AUTS2, SPSB2, NT5C2, USP39

Column: 41467_2024_45902_MOESM10_ESM.xlsx-Tab3_GSEA_GMT_Gene_Set-Unnamed_651
Genes (20): DYNC1I2, RIC1, SLC22A25, MLH1, TMEM80, SNX30, SPTSSA, SLC9A2, PGLYRP3, USP5, KCNV1, NUP205, GRB2, CLEC2B, RPL18, SLC25A39, LARS1, TTPA, ME2, HNF4A

Column: 41467_2024_45902_MOESM10_ESM.xlsx-Tab3_GSEA_GMT_Gene_Set-Unnamed_652
Genes (19): SRD5A2, CDCA2, SQLE, HPSE, RAI1, SLC35B1, KLC1, LARS2, RTKN, SORBS1, GRPEL1, MAPK4, ATP5MC3, PGM5, SLC22A6, MED17, ISOC1, USPL1, PIWIL1

Column: 41467_2024_45902_MOESM10_ESM.xlsx-Tab3_GSEA_GMT_Gene_Set-Unnamed_653
Genes (19): LAS1L, GRSF1, UTP15, NCAM1, LAGE3, SORCS1, ADAM17, KRTAP1-5, SQOR, SPCS1, RBP4, SLC39A14, NSDHL, MST1, PIWIL3, MED6, SLC22A8, BRCA2, ISM2

Column: 41467_2024_45902_MOESM10_ESM.xlsx-Tab3_GSEA_GMT_Gene_Set-Unnamed_654
Genes (20): ARID1B, UTP20, SLC22A9, RAD23B, HOXB1, PKD1L3, MED8, LDLR, AGL, SSC4D, PHLDB2, HOXA7, SORL1, FASTK, GRWD1, P2RX1, HNRNPA3, SLC39A2, SORCS1, RBM12

Column: 41467_2024_45902_MOESM10_ESM.xlsx-Tab3_GSEA_GMT_Gene_Set-Unnamed_655
Genes (19): LENG1, H2AX, CYP4F2, EZH2, SRSF1, ZFAND2A, ATP11B, SLC39A6, LANCL1, NAV2, GSDMA, TRAF5, ITPRID2, PSMD6, PLA2G2E, MELK, UTP23, SLC25A2, SORT1

Column: 41467_2024_45902_MOESM10_ESM.xlsx-Tab3_GSEA_GMT_Gene_Set-Unnamed_656
Genes (18): METAP2, SSH3, PDP1, GSPT1, SLC25A31, ATP6V0B, TLNRD1, KLHL35, SLC39A8, KAT6B, NCKAP1, UXT, LENG8, PLA2G2F, SOX10, ELOVL2, THAP5, FASTKD2

Column: 41467_2024_45902_MOESM10_ESM.xlsx-Tab3_GSEA_GMT_Gene_Set-Unnamed_657
Genes (19): SLC2A2, C1orf116, RNF44, SLC9A1, SH3RF3, NCBP1, METTL4, GSTT2B, OCA2, FOXL1, HS3ST3B1, LENG9, SSR1, CALCRL, PLP2, SOX13, PLA2G4E, SPATA13, VARS1

Column: 41467_2024_45902_MOESM10_ESM.xlsx-Tab3_GSEA_GMT_Gene_Set-Unnamed_658
Genes (19): OOSP2, METTL8, MT1A, GAA, SLC26A4, ITGB3BP, STAT1, GINS1, PRKCSH, TIMM9, SOX5, VARS2, TIMCC, GTF2A1, LEO1, ST6GAL1, SLC2A7, SLCO4A1, SLC4A7

Column: 41467_2024_45902_MOESM10_ESM.xlsx-Tab3_GSEA_GMT_Gene_Set-Unnamed_659
Genes (19): LIMD2, ICAM4, LETM1, SMARCA4, MYO1B, ST6GALNAC2, SF3B2, NUP62, STK24, BLCAP, SLC32A1, MFF, SOX6, GDNF, GTF2A2, VCP, PLA2G7, SCAMP3, PNLIP

Column: 41467_2024_45902_MOESM10_ESM.xlsx-Tab3_GSEA_GMT_Gene_Set-Unnamed_660
Genes (19): ZFHX2, SOX8, NABP1, GTF2B, SMC1A, SH2D5, MGAT4C, CDC20B, ARHGAP29, MIIP, SLC7A6, LIAS, MIS18BP1, ZNF786, VPS25, STAMBP, SLCO4A1, SLC34A1, PNLIPRP1

Column: 41467_2024_45902_MOESM10_ESM.xlsx-Tab3_GSEA_GMT_Gene_Set-Unnamed_661
Genes (19): TMEFF2, SLC36A3, SMC2, LIG1, FYB1, ZBTB16, ITGA6, VPS28, ARID1A, RNF222, YWHAE, NSMCE1, FBRS, STAMBPL1, MIB1, EGR2, PNLIPRP2, SPTBN2, GTF2E1

Column: 41467_2024_45902_MOESM10_ESM.xlsx-Tab3_GSEA_GMT_Gene_Set-Unnamed_662
Genes (19): SMC6, VMA21, WARS1, MIS12, SLC39A12, FOXA1, CERS3, SREBF2, CDC42SE2, LIN52, PNPLA5, GTF2E2, AIP, SORCS1, STARD7, TCL1A, RAD51C, ANKRD44, ZNF184

Column: 41467_2024_45902_MOESM10_ESM.xlsx-Tab3_GSEA_GMT_Gene_Set-Unnamed_663
Genes (18): STK17A, RAP2A, LIMCH1, SMNDC1, GTF2F1, SAMD11, NREP, SLC6A18, POM121L12, TEX261, FOXG1, MITD1, BUD23, BZW1, TUBGCP3, SLC47A1, NTRK1, LIN54

Column: 41467_2024_45902_MOESM10_ESM.xlsx-Tab3_GSEA_GMT_Gene_Set-Unnamed_664
Genes (18): POTEA, ALS2, STK39, LIN9, FZD8, HPCAL1, MKI67, COL6A1, NDUFV1, CTSD, POLR2I, GCFC2, WDR12, MCM8, SS18L1, SLC6A5, ANKRD20A1, GTF2F2

Column: 41467_2024_45902_MOESM10_ESM.xlsx-Tab3_GSEA_GMT_Gene_Set-Unnamed_665
Genes (19): LONP1, ADAMTS18, SLC6A7, SSH2, SNRNP70, SPA17, WDR25, HIPK3, ABCC10, MYB, LIMS2, GTF2H1, ADRB3, NSUN6, RAPH1, POTED, STRA6, IL24, NIFK

Column: 41467_2024_45902_MOESM10_ESM.xlsx-Tab3_GSEA_GMT_Gene_Set-Unnamed_666
Genes (19): WDR3, SRD5A2, FASTKD2, POTEG, CENPL, PLAAT1, PGGT1B, STX16, GTF2H2, ADAMTS5, ST3GAL4, LRPPRC, MOAP1, ACYP1, MKRN2, DMAP1, SLC7A13, SNRPD1, AHNAK2

Column: 41467_2024_45902_MOESM10_ESM.xlsx-Tab3_GSEA_GMT_Gene_Set-Unnamed_667
Genes (19): ST3GAL5, CKS1B, MTSS2, LRR1, SNRPF, MLX, B4GALT6, FTHL17, CIB1, MYO18A, RPE, WDR33, SLCO1B1, WNT6, POTEH, AICDA, FOXM1, GTF2H2C, STXBP6

Column: 41467_2024_45902_MOESM10_ESM.xlsx-Tab3_GSEA_GMT_Gene_Set-Unnamed_668
Genes (19): ST3GAL6, RNF213, LRRFIP1, NDUFS1, DLX3, SLCO6A1, ERBB4, POU3F4, ICMT, GOLIM4, GTF2H3, HOXC9, CAPN15, UCK2, WDR43, SUDS3, RAPGEF4, MN1, ABCA12

Column: 41467_2024_45902_MOESM10_ESM.xlsx-Tab3_GSEA_GMT_Gene_Set-Unnamed_669
Genes (18): MND1, SLITRK1, ZNF574, ADAMTS17, GTF2H4, UCHL1, TOR3A, POU4F2, TUBGCP3, IKZF2, LSG1, FUZ, SKIC8, SUPT4H1, LAMC2, LRFN5, MELK, AFG2B

Column: 41467_2024_45902_MOESM10_ESM.xlsx-Tab3_GSEA_GMT_Gene_Set-Unnamed_670
Genes (19): SUSD2, CD9, ARL9, MCFD2, GTF3A, FN1, SPCS3, LHX1, CCNB2, NPM1, LSM10, PFKFB2, POU4F3, ST6GAL1, SOHLH1, MPDU1, WDR70, TBC1D14, PHOX2A

Column: 41467_2024_45902_MOESM10_ESM.xlsx-Tab3_GSEA_GMT_Gene_Set-Unnamed_671
Genes (19): WDR74, SOX1, SACK1D, SYNC, TRIP6, MPHOSPH9, GTF3C1, LSM11, ACE2, SMARCAL1, GINS1, ARCN1, URI1, NR2C2AP, ST6GALNAC1, SIPA1L2, SPHK1, POU5F2, SEMA6D

Column: 41467_2024_45902_MOESM10_ESM.xlsx-Tab3_GSEA_GMT_Gene_Set-Unnamed_672
Genes (19): PRKN, LSM2, WDR75, BMP7, GTF3C2, TP53BP2, SYNPO, SIVA1, IL1RAPL2, BORA, SPOCD1, SOX14, NRCAM, PALS1, RPL37A, PRRC2B, PPP3R2, ST6GALNAC2, TRA2B

Column: 41467_2024_45902_MOESM10_ESM.xlsx-Tab3_GSEA_GMT_Gene_Set-Unnamed_673
Genes (18): PRAMEF1, IGFBP2, SYT17, GATA1, SRFBP1, WDR77, TMEM132A, EPHA10, DUSP7, GALNT11, ST8SIA6, GUK1, ELAPOR1, GTF3C3, SP8, FANCG, DEPDC7, LSM3

Column: 41467_2024_45902_MOESM10_ESM.xlsx-Tab3_GSEA_GMT_Gene_Set-Unnamed_674
Genes (18): GTF3C4, RASSF5, EIF3J, RANGRF, TRPC6, SERBP1, DTX1, TACC1, SRM, LSM4, MRO, PRAMEF19, OSTM1, SPACA1, DNAAF10, DCP2, NIPAL4, STAT5A

Column: 41467_2024_45902_MOESM10_ESM.xlsx-Tab3_GSEA_GMT_Gene_Set-Unnamed_675
Genes (19): MIS18A, MRPL15, ZFP62, STOX2, GTF3C5, PRAMEF2, SH3GLB2, METTL15, SRP19, LSM5, FOXM1, TRIM6, NUAK1, GUCY1A2, SPACA7, DCHS2, TACC2, WEE1, TNS1

Column: 41467_2024_45902_MOESM10_ESM.xlsx-Tab3_GSEA_GMT_Gene_Set-Unnamed_676
Genes (16): XAB2, STK11IP, LSM6, RDH13, MR1, STX3, S100B, SRPK1, TAF7, GTF3C6, HERC2, EPHX3, MRPL19, SPATA16, HTR7, PLA1A

Column: 41467_2024_45902_MOESM10_ESM.xlsx-Tab3_GSEA_GMT_Gene_Set-Unnamed_677
Genes (18): LAMC2, RAD51, TAOK3, CA13, MRPL30, LTV1, RERE, EPHA4, XPO1, SPATA21, STX7, SHISAL1, SCN4B, ST3GAL1, POR, GTPBP4, SRPRB, PRAMEF4

Column: 41467_2024_45902_MOESM10_ESM.xlsx-Tab3_GSEA_GMT_Gene_Set-Unnamed_678
Genes (19): STXBP1, HMGXB4, TATDN3, PAX3, XRCC6, CMC1, PATJ, MT1H, GUK1, PRAMEF7, SPEM1, SRXN1, ZNF470, MRPL39, ZNF692, EEF1B2, LUC7L3, CD70, LHX5

Column: 41467_2024_45902_MOESM10_ESM.xlsx-Tab3_GSEA_GMT_Gene_Set-Unnamed_679
Genes (18): GRIN3A, STXBP6, ZNF654, WLS, SLC25A5, STK11, PRB1, NCAPG2, YARS1, SSR1, DNAJC3, LYRM4, TAX1BP3, FARSB, H2AX, FAM3C, MRPL42, ADAMTS6

Column: 41467_2024_45902_MOESM10_ESM.xlsx-Tab3_GSEA_GMT_Gene_Set-Unnamed_680
Genes (18): PRB4, MAN2B2, KCNE4, TBC1D13, ZNRD2, DISP2, RNASEH1, MAGOH, SPINK14, SYT3, NDUFAB1, PFKL, H2AZ1, MRPL48, STARD4, H4C4, MAP7, YARS2

Column: 41467_2024_45902_MOESM10_ESM.xlsx-Tab3_GSEA_GMT_Gene_Set-Unnamed_681
Genes (19): AP1S3, SPO11, LTF, YRDC, TAB3, NBL1, ZNF830, SP100, TBL1XR1, MALSU1, CDC23, SSX2IP, H3-3A, MMP7, MRPL50, PRDM13, SUMO2, ELOF1, LRRTM1

Column: 41467_2024_45902_MOESM10_ESM.xlsx-Tab3_GSEA_GMT_Gene_Set-Unnamed_682
Genes (19): MAPK14, PRDM14, SP100, SKA3, TANC1, FKBP1A, ELOA, TM7SF2, BTG2, STAMBPL1, CPD, HAMP, SPPL2C, TSLIG1, HSD11B2, WIPI2, RIMBP3C, SERPINE2, MRPS10

Column: 41467_2024_45902_MOESM10_ESM.xlsx-Tab3_GSEA_GMT_Gene_Set-Unnamed_683
Genes (19): ZMAT5, DYRK3, SLC4A2, IGSF21, TCP11L1, MARCHF5, TRIM8, MRPS15, TANGO2, DOCK10, SPRR4, PARK7, STARD3NL, RBMX, RIBC2, ACP5, NR4A3, HAPLN2, PRDM7

Column: 41467_2024_45902_MOESM10_ESM.xlsx-Tab3_GSEA_GMT_Gene_Set-Unnamed_684
Genes (17): RB1, PRDM9, SYT10, PSMB8, TDG, GAA, MRTO4, HARS1, CNOT9, STARD7, SSTR4, ABTB2, GPCPD1, HNRNPAB, COP1, ZBTB35, IRS1

Column: 41467_2024_45902_MOESM10_ESM.xlsx-Tab3_GSEA_GMT_Gene_Set-Unnamed_685
Genes (19): DPF2, TM2D1, FZD8, TBC1D14, TECPR1, MSH2, PTGDR, STOML2, PRG3, HARS2, STATH, H3C11, FANCD2, MFF, ZPR1, MASTL, ANKRD53, TMEM64, STEAP1

Column: 41467_2024_45902_MOESM10_ESM.xlsx-Tab3_GSEA_GMT_Gene_Set-Unnamed_686
Genes (19): AGTPBP1, HAUS1, MTREX, STIP1, PSMB4, MAP2K6, DNA2, TBC1D16, FAM184A, PRLH, RAB6C, SULT6B1, MSH6, ZNF574, CEBPB, SLC19A3, ZIC2, TEX261, MAT2A

Column: 41467_2024_45902_MOESM10_ESM.xlsx-Tab3_GSEA_GMT_Gene_Set-Unnamed_687
Genes (18): TGFBR1, PIGZ, SUN5, CCDC138, AFAP1L2, MATR3, MTDH, MLXIP, SUZ12, ENTREP3, SP140L, DAW1, TBC1D7, HAUS3, SUCLG1, TBX3, PRLHR, S100A6

Column: 41467_2024_45902_MOESM10_ESM.xlsx-Tab3_GSEA_GMT_Gene_Set-Unnamed_688
Genes (17): DLX2, STRIP1, PCDH20, TC2N, SULT2A1, KDELR1, TBXT, TGFBR3, DUSP12, RTN4RL2, MTERF1, MAU2, ZNF436, AGBL4, HAUS4, ITM2C, PROP1

Column: 41467_2024_45902_MOESM10_ESM.xlsx-Tab3_GSEA_GMT_Gene_Set-Unnamed_689
Genes (18): HAUS5, MTFMT, EXOSC8, TGM1, ATG16L1, PPIF, PRSS33, LHX6, PXK, TOX2, TCFL5, MAX, FIRRM, SUPV3L1, HOOK2, TMEM144, PPP1R10, TAAR1

Column: 41467_2024_45902_MOESM10_ESM.xlsx-Tab3_GSEA_GMT_Gene_Set-Unnamed_690
Genes (18): HSPH1, THBS3, CDT1, ZNF503, KDM2A, HAUS6, CREG2, SURF4, TCTN3, MTFR1, PRSS37, CTSV, MBNL1, TAAR2, DAGLA, TIMM17B, ECI2, DGKD

Column: 41467_2024_45902_MOESM10_ESM.xlsx-Tab3_GSEA_GMT_Gene_Set-Unnamed_691
Genes (18): THSD4, IFT27, PRSS38, TP73, FAS, HAUS8, MTHFD1, SH3BP4, RBM42, CYLD, LARS2, RGS6, NPM3, MCL1, TDRD3, TAAR5, SVIP, ALDH1L1

Column: 41467_2024_45902_MOESM10_ESM.xlsx-Tab3_GSEA_GMT_Gene_Set-Unnamed_692
Genes (17): SYCP1, UBALD1, TIMP3, TENM1, TAAR6, RPL23, HAX1, LYSMD2, AGAP1, MTHFD2, DDOST, NAA20, FOXD3, GOLGA8H, MCM10, PRSS41, NFX1

Column: 41467_2024_45902_MOESM10_ESM.xlsx-Tab3_GSEA_GMT_Gene_Set-Unnamed_693
Genes (18): SYMPK, CUL3, PARD3, TAAR8, MFSD12, ADNP2, HCRTR1, MTMR4, NRG2, MMP8, TINAGL1, IRF1, PRSS55, MNMIP1, MCM2, PBX3, ASB1, TESK2

Column: 41467_2024_45902_MOESM10_ESM.xlsx-Tab3_GSEA_GMT_Gene_Set-Unnamed_694
Genes (18): MOB3C, TLR4, HAUS1, ITGB1, NPY1R, PRSS58, TEX15, CDK2AP2, ADAMTS16, FRG1, MCM3, MTMR6, TAS1R2, SYNCRIP, HDAC3, HUNK, TUBA4B, NEU4

Column: 41467_2024_45902_MOESM10_ESM.xlsx-Tab3_GSEA_GMT_Gene_Set-Unnamed_695
Genes (17): EPAS1, FKBP1A, MTO1, MCM5, TAF13, PRY2, NECTIN1, TNFRSF11A, EIF3A, ZDHHC17, MILR1, KDM2B, HEATR1, BLVRB, SH3RF1, TAS2R1, TMBIM1

Column: 41467_2024_45902_MOESM10_ESM.xlsx-Tab3_GSEA_GMT_Gene_Set-Unnamed_696
Genes (18): CSF1, SLC26A7, MCM6, FOXA2, UBR7, GNPAT, TFAP2A, MYOD1, PSKH2, MTPAP, PITPNB, TAS2R13, TAF1A, HECTD1, TMED8, UROD, NSFL1C, MTNAP1

Column: 41467_2024_45902_MOESM10_ESM.xlsx-Tab3_GSEA_GMT_Gene_Set-Unnamed_697
Genes (18): TRMT5, AP5M1, FRK, PENK, SIRPA, ZFHX4, TAS2R16, MCM7, SNRPG, PTF1A, TAF4B, COXFA4L2, R3HDM2, TFCP2L1, PRDX2, TMEM139, HGS, PNPT1

Column: 41467_2024_45902_MOESM10_ESM.xlsx-Tab3_GSEA_GMT_Gene_Set-Unnamed_698
Genes (18): TAF9, PPP2R1B, GBX2, MRPL12, PCGF5, ERAP2, ZAP70, HINFP, THEM6, TAS2R39, MCMBP, RAX, SNRPB, TMEM158, YY1, H2AC18, SRP9, PWWP3B

Column: 41467_2024_45902_MOESM10_ESM.xlsx-Tab3_GSEA_GMT_Gene_Set-Unnamed_699
Genes (18): SDR16C5, GBX2, CPB2, MYB, RAX2, LDAF1, COL25A1, HIRA, YPEL3, VAMP2, IL1RAPL1, TAS2R40, ADRA1D, PSMB4, MCRS1, THNSL1, SNRPA1, ELOC

Column: 41467_2024_45902_MOESM10_ESM.xlsx-Tab3_GSEA_GMT_Gene_Set-Unnamed_700
Genes (18): WNT10B, POP5, ABCE1, TINCR, RBM46, TMEM164, GNA13, MYBBP1A, HNF4G, MYH9, H2AC4, NR2E1, MCTS1, TAS2R41, PRNP, RAE1, DNASE1L2, ELOA

Column: 41467_2024_45902_MOESM10_ESM.xlsx-Tab3_GSEA_GMT_Gene_Set-Unnamed_701
Genes (18): DSP, CDS2, TKTL1, STING1, MDC1, SIX3, RBMXL2, H2AC8, TEAD4, TMEM64, SP3, RPS6KB2, MYBL1, TAF2, LYPLA1, MX1, TAS2R42, PINX1
